Gene lists read by software from the paper's tables and supplementary files (Rummagene). Names were converted to human gene symbols, whatever the organism studied; row order is not kept.

Genes (10): MMP3 CX3CL1 TNFRSF11B MMRN1 CFTR CCL17 STAT3 F3 CCL3 CXCL16
Column: cells-12-00748.nxml--Abbreviation
Caption: female C57BL/6J wildtype (WT, control) and βIV-spectrin truncated (qv4J) littermate mice were used (see **Table 1**)  Table of abbreviationsCCL17CCL3CCMCD142CFCX3CL1CXCL16ECMEVMMP3MWOPGSTAT3qv4JWT

Paper: PMC10001335
